Paper: PMC7299951
Source: Rummagene, which extracts columns of genes from supplementary tables. Genes are given as human symbols even where the study used another organism, and not in the table's order.

Column: 41598_2020_Article_66901.nxml--Gene
Caption: at the end of the study were obtained for 67 patients (29 converters and **3**)  Comparison of longitudinal changes in expression of YWHA genes between converters and non-converters using logistic regressionsYWHABYWHAEYWHAGYWHAHYWHAQYWHASYWHAZ
Genes (7): YWHAZ, SFN, YWHAE, YWHAH, YWHAB, YWHAQ, YWHAG
